Paper: PMC12590809
Gene lists read by software from the paper's tables and supplementary files (Rummagene). Names were converted to human gene symbols, whatever the organism studied; row order is not kept.

Column: 12014_2025_Article_9561.nxml-Table_3-Up
Genes (5): APEX1, DHX9, EEF1A1, ITIH4, NCF1

Column: 12014_2025_Article_9561.nxml-Table_3-Down
Genes (5): APCS, F7, NPC2, PROC, PROZ
